Paper: PMC12572811
Gene lists read by software from the paper's tables and supplementary files (Rummagene). Names were converted to human gene symbols, whatever the organism studied; row order is not kept.

Column: mmc1.docx-3-
Genes (13): RPS24, RPS20, RPS19, RPS18, RPS15, PSMD1, RPS21, RPS23, RPS17, RPS13, RPS5, RPS16, RPS25
